Paper: PMC12280000
Source: Rummagene, which extracts columns of genes from supplementary tables. Genes are given as human symbols even where the study used another organism, and not in the table's order.

Column: 41598_2025_Article_9568.nxml-Table_1-Genes
Genes (8): GAPDH, ALOX5, TRIB3, ASNS, PSAT1, CYBB, HBA1, CBS
